Gene lists read by software from the paper's tables and supplementary files (Rummagene). Names were converted to human gene symbols, whatever the organism studied; row order is not kept.

Genes (210): MAP1LC3C MAP7D2 ADA2 IL33R DNAH14 IRS4 LFNG ADCY10 ANKH CD36 IFI30 TREM2 ADAP1 MRC1 CFHR5 GNA15 SPATA20 CDKN2B GRB14 CD1E KIAA1549L DUOXA2 RHBG SPI1 FCRLB SPHK1 NR0B2 KCNN4 HEPACAM2 GINS2 SLAIN1 CD83 TGFBI ITGB2 NCF2 EMB GRIA1 ACER2 IL6 SCG2 CIITA PRAM1 TRPM2 DBX2 CSF2RB ITGAM PRLR RAD21L1 ERMN ZAP70 SDC1 WDR72 PTPRE PAMR1 AICDA SLC7A14 ALOX5 ASGR2 IGFBP2 PLD4 BCL2L15 PPP1R3G TMEM200A RASAL1 C1QA ANGPT2 PTHLH HYAL4 CTSL LYG2 CSF1R SMTNL1 SELPLG FCAR CPXM2 NT5E TNNI3 LHCGR ARK2C YPEL4 CITED1 WNT7B TSPAN32 NRXN1 CALB1 WNT16 CYBB ECRG4 LCP1 ARHGAP30 CYP11A1 PLAUR HCAR2 ADGRG5 SPATA17 GPR82 KCNA1 GPR171 KLHDC8A NPTX2 GZMK AP3B2 CD300LF KCNT1 CDO1 MKRN2OS RHAG SERPINI2 CRYBA4 HTR7 SLC9A2 INSL3 DMGDH FERMT3 C1orf87 TREML2 DMC1 MSR1 ASB9 TNFAIP6 GABRA4 HK3 RSPO1 PRPS1L1 NTRK1 SLC27A2 C8orf34 CYP2S1 LAT TRIM40 HOXB6 MEGF10 CD53 BTK PTAFR ADGRE1 TM7SF2 GADD45B CDHR5 EDN1 ARL4C PIWIL2 ADGRE3 KRT75 MYCN HLA-DMA GH1 MYB C11orf65 MYL10 CDA AMDHD1 STBD1 MPEG1 MATN3 GFI1 S100A8 MUSK IZUMO1 COL8A2 TMEM121 IRF5 S100A12 TNFSF8 CACNA2D3 PRRX2 BBC3 TRPA1 CD86 SRRM3 ACOD1 RAPSN HJV THBS4 SLC26A4 TM4SF19 ASRGL1 SLC16A3 C1QC HOXB2 NDRG4 CTHRC1 SHMT1 RNF39 FAM222A CD84 MMP9 GPR183 AKAP4 PDC NOTUM STAR LIN28B PLA2G1B HECW1 S100A9 WNT5B CBLN2 BTLA PPBP SFRP5 UBASH3A SACK1A ST14 ENAM CDCP1 MC2R LEPR KCNK5 HDC
Column: 12864_2020_6671_MOESM2_ESM.xlsx-Uni-S_and_Mul-S-Gene_Name
Caption: DEmRNAs and DEmiRNAs were initially identified by P < 0.05 (Additional files **1**)  Additional file 2. RNA-seq data of DEmRNA expression in large and small follicles from uniparous and multiple goats

Genes (136): MALRD1 FBXL22 SPATA25 AOC1 ABCC12 ZFYVE28 ENAM PRSS16 UNC80 TMEM140 COL6A6 FER1L5 OTOG IL34 FMO1 HOXB4 HOXB2 TMEM236 SPMIP10 ADA2 ADAM33 DSC1 GBP2 CACNA2D4 TASL GJC3 OTOS CSTA AGBL1 TCN1 SAXO1 DPT ALDH3B2 ADIRF CACNG6 SLC6A11 HOXB3 AMDHD1 TNFRSF11A SMC1B WDR87 GALNTL6 KRT25 C8A FGF20 MYF6 SIT1 PRSS54 DSCAM CCL5 CLIC6 DSG1 RNASE6 CCKBR CPB1 SFRP1 HOXA10 COL26A1 ABCG4 CLEC7A TDRD5 KCTD7 RFX8 ANO9 S100Z DSG3 CLCA2 RPP25 DDX43 CFAP77 EPB42 HOXA9 GPR34 LRRC31 FGF11 HTR2B PAH BLNK CLCN1 HOXC11 ADAM7 CD300LF CLDN4 DNAH14 TMC3 SPOCK2 CLEC4G MFAP5 ARHGAP36 MSLN XG RXFP1 SMCO3 DYRK4 SKOR1 PCDH15 VIP PDZD4 SPATA18 C2 SVOPL TMPRSS11F LTB LOXHD1 RARRES1 HPSE2 CLCA1 CSRNP3 CACNG3 ACP5 TG BRINP3 WNT7A KLHL3 POPDC3 CSMD3 C1QTNF7 HOXB6 CCL21 ABCA12 HOXB7 DUSP26 KLHDC8B ENTHD1 ATP12A MAST1 KLHL10 RAB3IL1 SLC5A12 IMPA2 SERPINA5 PTGFR LTB4R CSMD1 FGL1 F9
Column: 12864_2020_6671_MOESM2_ESM.xlsx-Uni-L_vs_Mul-L-Gene_Name

Genes (18): CCL21 RNASE6 XG COL6A6 LFNG MAP7D2 SPOCK2 INSL3 AMDHD1 ADAM33 SDC1 DPT NT5E S100A12 MMP9 MFAP5 TGFBI WNT5B
Column: 12864_2020_Article_6671.nxml--DEmRNAs
Caption: According to the results of RNA-Seq, **6**  Primers of DEmRNAs3BHSDLEPRSTARCCL21RARRES1DPTβ-actin

Genes (5): DPT LEPR RARRES1 STAR CCL21
Column: 12864_2020_Article_6671.nxml--Gene_name
Caption: According to the results of RNA-Seq, **6**  Primers of DEmRNAs3BHSDLEPRSTARCCL21RARRES1DPTβ-actin

Paper: PMC7106838
